Paper: PMC12352637
Source: Rummagene, which extracts columns of genes from supplementary tables. Genes are given as human symbols even where the study used another organism, and not in the table's order.

Column: pone.0328887.s004.docx-0-Unnamed_0
Genes (8): EGR1, CCN1, ATF3, NR4A1, JUN, FOS, FOSB, ZFP36
